Paper: PMC7782589
Gene lists read by software from the paper's tables and supplementary files (Rummagene). Names were converted to human gene symbols, whatever the organism studied; row order is not kept.

Column: 41467_2020_20327_MOESM15_ESM.xlsx-supplemental_figure6-supplemental_figure_6A
Genes (9): ACTN2, MYH6, NKX2-5, MYH7, DIO3, ISL1, MESP1, ACKR2, TBXT
